Source: Rummagene, which extracts columns of genes from supplementary tables. Genes are given as human symbols even where the study used another organism, and not in the table's order.

Genes (1844): AADAT, AAMP, AASDH, AATF, ABCA12, ABCB5, ABCC9, ABCD1, ABCG4, ABITRAM, ABLIM3, ABR, ABT1, ACAD8, ACBD6, ACLY, ACO1, ACOT12, ACP5, ACSF3, ACSL6, ACTR10, ACTR1B, ACTR2, ACTR3B, ACTR6, ACTR8, ACY1, ADAMTS19, ADAMTSL4, ADCK2, ADCY8, ADD1, ADNP, ADO, ADRA1D, ADSS1, ADTRP, AEBP2, AFF3, AFG2A, AFMID, AGFG1, AGXT2, AHDC1, AHR, AIP, AK4, AK5, AKAP11, AKAP14, AKNA, AKR1A1, AKR1D1, AKT2, AKT3, ALDH3B1, ALDOA, ALDOB, ALG1, ALG6, ALKBH3, ALPK3, AMACR, AMBRA1, AMPD2, AMPH, ANAPC15, ANAPC2, ANAPC7, ANGEL1, ANGPT4, ANKEF1, ANKMY1, ANKRD13A, ANKRD24, ANKRD27, ANKRD29, ANKRD34B, ANKRD39, ANKRD40, ANKRD49, ANKRD52, ANKS6, ANKZF1, ANO9, ANXA6, AOX1, AP1G1, AP1M1, AP2A1, AP3B1, AP3M2, AP5B1, APAF1, APBB1, APEX1, APEX2, APIP, APOE, AQP4, ARAF, ARCN1, ARF1, ARF3, ARF4, ARFIP2, ARHGAP12, ARHGAP28, ARHGAP29, ARHGAP42, ARHGAP44, ARHGDIB, ARHGEF26, ARHGEF4, ARID5A, ARL15, ARL3, ARL5B, ARMC12, ARMC5, ARRDC4, ARSJ, ARX, AS3MT, ASAH2, ASAP1, ASAP3, ASB1, ASB13, ASCC1, ASCC3, ATAD3A, ATF1, ATF6, ATG13, ATG14, ATM, ATN1, ATP10B, ATP11C, ATP12A, ATP6V0D1, ATP6V1F, ATXN1L, ATXN2L, ATXN7L3, AUTS2, AVPI1, AZIN1, B3GALNT2, B9D2, BAD, BAG6, BAIAP2, BAP1, BASP1, BAZ1B, BBS2, BCAN, BCAR1, BCAR3, BCAT2, BCL2L11, BCL2L12, BCL2L13, BCL3, BCL7A, BCL7C, BCL9, BCO1, BCR, BDH2, BHLHE23, BHLHE40, BHLHE41, BICD1, BID, BIN3, BLCAP, BLMH, BLOC1S5, BOP1, BORCS8, BRDT, BSND, BTBD19, BTBD3, BTG2, BZW1, C1QBP, C1QL3, C1QL4, C1QTNF2, C1QTNF8, C2, CA8, CAAP1, CABP1, CABP7, CACNA1F, CACNA2D4, CACNB2, CACNG3, CACNG7, CAD, CALM1, CAMKK1, CAMKV, CAMSAP2, CAMSAP3, CAMTA2, CAP2, CAPN10, CAPZA1, CARD19, CARMIL1, CARMIL2, CASK, CASP2, CASP6, CASP7, CASP9, CASTOR1, CATSPERG, CAV2, CBFA2T2, CBY1, CC2D1A, CCAR2, CCDC102A, CCDC106, CCDC117, CCDC136, CCDC171, CCDC177, CCDC28B, CCDC69, CCDC71L, CCDC85A, CCDC88C, CCDC9, CCDC92, CCDC97, CCER2, CCIN, CCKBR, CCL28, CCM2, CCN6, CCNE2, CCNY, CCT3, CCT6A, CCT7, CCZ1, CD164L2, CD9, CDC20B, CDC25A, CDC42, CDC42BPB, CDC42EP3, CDCA4, CDH24, CDHR5, CDK10, CDK14, CDK18, CDK2AP1, CDK4, CDK5RAP1, CDK6, CDK9, CDKN1C, CDR2L, CDYL, CEBPG, CEP104, CEP135, CEP170B, CEP97, CFAP119, CFAP161, CFAP99, CFTR, CGAS, CGREF1, CH25H, CHAC2, CHDH, CHFR, CHGA, CHGB, CHL1, CHM, CHMP1A, CHMP2B, CHMP6, CHN1, CHRNA2, CHRNA3, CHRNB3, CHRNB4, CHST12, CHTF8, CHURC1, CIAO1, CIB2, CIB3, CIBAR1, CIC, CIMAP3, CIRBP, CLASP1, CLDN23, CLEC19A, CLGN, CLIC6, CLIP4, CLN6, CLTB, CLTRN, CMPK2, CMTR2, CMYA5, CNN2, CNNM1, CNOT6, CNOT6L, CNRIP1, COBL, COG4, COG7, COG8, COL13A1, COL1A1, COL4A1, COL4A2, COL6A2, COL6A3, COMMD10, COMP, COPG1, COPG2, COPS7B, CORO1B, CORO2B, CPLX1, CPT1B, CRH, CRLF3, CRLS1, CRMP1, CRY2, CRYBG1, CRYBG3, CS, CSDE1, CSK, CSNK1E, CSNK1G2, CSNK1G3, CSNK2A2, CTBP2, CTBS, CTDSPL2, CTSK, CTSW, CUEDC1, CXCR4, CXXC1, CXXC5, CYRIB, CYSLTR1, DAB2IP, DALRD3, DAP, DAPK3, DAPL1, DARS1, DBNDD2, DBNL, DCAF10, DCAF12, DCAF17, DCAF7, DCC, DCP1A, DCP1B, DCTN2, DCTN5, DDB1, DDHD2, DDIT4L, DDX41, DDX49, DECR2, DENND10, DENND11, DENND6A, DES, DEXI, DGKI, DHRS7C, DHX16, DHX35, DHX8, DIABLO, DIP2B, DIS3, DISP1, DIXDC1, DLG5, DLGAP4, DLL1, DLL3, DMAP1, DMRT3, DNAH5, DNAH7, DNAH9, DNAJC15, DNAJC25, DNAJC3, DNAJC5, DNAJC7, DNAL1, DNALI1, DND1, DNHD1, DNLZ, DNMT3A, DOCK1, DOCK9, DOK5, DOK6, DPF2, DPH1, DPH7, DPP3, DSCAM, DSP, DTWD1, DTX1, DTX3, DTX3L, DUSP1, DUSP10, DUSP22, DUSP28, DVL3, DYNC1LI1, DYNC1LI2, DYNLT3, DZANK1, DZIP1, EBAG9, EBI3, ECM2, EDARADD, EDC3, EDN2, EEF1E1, EEF1G, EEF2K, EEFSEC, EFHD1, EFHD2, EFR3B, EGFL7, EGR1, EGR3, EHMT1, EIF3I, EIF4EBP2, EIF4H, EIF6, ELAVL1, ELK1, ELMO3, ELOVL2, ELOVL7, ELP1, ELP6, EMC8, EME1, EMILIN2, EML6, EMSY, ENAM, ENGASE, EPHX1, EPN1, EPRS1, ERCC3, ERI3, ERICH3, ESCO1, ESRP2, ESRRA, ETAA1, ETFA, ETFDH, ETS2, ETV4, ETV5, EVA1C, EXOC2, EXOC8, EXOG, EXOSC2, EXOSC5, EYA2, F2RL1, F8, FAAP20, FABP3, FAIM2, FAM110D, FAM114A2, FAM120A, FAM131A, FAM131C, FAM135B, FAM13A, FAM13C, FAM151B, FAM168B, FAM171B, FAM174A, FAM204A, FAM20C, FAM217B, FAM222B, FAM3B, FAM53A, FAM89B, FARP1, FARS2, FARSA, FASTKD5, FAXDC2, FBLN7, FBXL15, FBXL17, FBXL19, FBXL5, FBXL6, FBXL7, FBXO36, FBXO45, FBXW11, FBXW2, FBXW7, FER1L5, FEV, FEZ1, FFAR4, FGF16, FGGY, FHDC1, FHIP2A, FHL5, FIBCD1, FIBP, FIGNL2, FILIP1, FKBP15, FKBP4, FKBP8, FLAD1, FLCN, FLII, FLOT1, FMN1, FNBP1L, FNDC4, FOCAD, FOXK1, FOXK2, FOXN4, FOXO1, FOXO4, FOXP1, FPGT, FRMD4A, FRMD4B, FRMPD1, FSCN3, FTSJ1, FUNDC2, G3BP1, G3BP2, GABRD, GALE, GALK1, GALK2, GALR1, GALR2, GALR3, GAREM2, GAS2L1, GAS6, GAS7, GATAD2A, GATAD2B, GATC, GATD1, GDI1, GEMIN5, GEMIN8, GFAP, GFPT1, GGH, GHRH, GIPC1, GIT1, GK5, GLDC, GLIS2, GLO1, GLOD5, GLTP, GMPPA, GNA11, GNAI3, GNAL, GNAO1, GNG10, GNG13, GNPDA1, GOLGA3, GOLGA7B, GOLPH3, GORAB, GORASP1, GORASP2, GOSR1, GOT1, GOT2, GPATCH2, GPNMB, GPR150, GPR158, GPR160, GPR176, GPR27, GPR37, GPR75, GPRIN1, GPRIN2, GPSM1, GRAMD1A, GRHL1, GRHL2, GRIA1, GRIN2A, GRIN2B, GRIP2, GRM4, GRM6, GSK3A, GSKIP, GSX1, GTF2E1, GTF3C2, GTF3C3, GTPBP3, GTPBP8, GUK1, GULP1, GYS1, HACD2, HAP1, HAS3, HASPIN, HAUS5, HCN4, HDAC1, HDAC6, HDAC7, HDHD5, HDLBP, HEATR3, HEPH, HERPUD2, HES4, HHIPL1, HIF1AN, HIP1, HIPK3, HIVEP3, HMBOX1, HMOX2, HNRNPUL1, HOMER2, HOMER3, HOXB4, HPS4, HS6ST2, HSD17B7, HSDL2, HSP90AB1, HSPA4, HSPBP1, HSPD1, HSPH1, HTR1B, HTR1D, HTR1E, HTR2B, HTR2C, HTR4, HTRA3, HYCC2, IBSP, ICAM5, IER2, IER3, IER3IP1, IFT140, IFT20, IFT25, IFT81, IGBP1, IGF1, IGF2, IGFBP7, IKBKG, IKZF4, IL10RB, IL17D, IL17RD, IL17RE, IL1R2, ILDR1, ILDR2, IMMP2L, IMPACT, IMPDH1, INHBB, INPP1, INPP5E, INPP5F, INPP5K, INPPL1, INSM1, INSM2, INTS2, INTS3, INTS5, INTS7, IPO4, IPO5, IQSEC1, IQSEC2, IQSEC3, IQUB, IRAK1BP1, IRF2BP2, IRF2BPL, IRF5, IRS2, IRX5, ISLR2, ISOC2, ITGA7, ITGB8, ITPKA, ITPRID1, JAG2, JAKMIP3, JAZF1, JMY, JOSD1, JPH3, JUN, JUNB, KAT14, KAT2A, KAT6B, KCNAB3, KCND1, KCNG2, KCNH7, KCNIP1, KCNIP3, KCNJ4, KCNK15, KCNQ4, KCNS3, KCTD1, KCTD11, KCTD15, KDM1A, KDM2B, KDM3B, KDM5B, KIAA0513, KIAA0825, KIAA1191, KIF17, KIF27, KIF3B, KIF5B, KIN, KLC3, KLF11, KLF13, KLF15, KLF8, KLF9, KLHDC3, KLHDC8A, KLHL15, KLHL21, KLHL25, KLHL29, KLHL32, KLHL38, KMT5A, KMT5C, KPNA3, KRT18, KRT222, KRT8, L3HYPDH, L3MBTL1, LAMA2, LAMA4, LANCL1, LASP1, LCA5L, LGALS8, LGI1, LGR5, LHX4, LHX5, LIF, LMO7, LMX1A, LONP2, LPCAT1, LPIN1, LPL, LRMDA, LRP2BP, LRPPRC, LRR1, LRRC14, LRRC18, LRRC47, LRRC59, LRRC74B, LRRC75A, LRRC8D, LRRFIP1, LRRK2, LRRTM1, LSG1, LSMEM2, LY75, LYPD1, LYPLA1, LYPLA2, MAEA, MAF, MAFF, MAJIN, MALL, MAMSTR, MAP1LC3C, MAP2K3, MAP3K1, MAP3K8, MAP3K9, MAP7D1, MAPK1, MAPK10, MAPK1IP1L, MAPK9, MAPKAP1, MAPKAPK2, MAPKAPK5, MARCKSL1, MARK4, MAST3, MBD5, MBLAC1, MBOAT1, MCF2L, MCOLN3, MCRIP1, MCTP1, MCUR1, MDFI, MDGA2, MDN1, MEAF6, MED20, MED27, MED31, MEF2A, MEF2B, MEN1, METTL15, METTL4, METTL9, MEX3B, MEX3C, MFHAS1, MFN2, MFRP, MGAT5B, MGMT, MICAL2, MICALL1, MICALL2, MICU1, MICU2, MICU3, MID2, MIF4GD, MLYCD, MMP24, MMRN2, MOB3B, MORN2, MOV10L1, MPDU1, MPV17, MRAP2, MREG, MRM3, MRPL3, MRPL47, MRPL53, MRPS26, MRPS28, MRTFB, MSH2, MSS51, MTA2, MTERF3, MTFP1, MTHFD2L, MTIF3, MTMR12, MTMR9, MTPN, MTRF1L, MTRR, MYBBP1A, MYC, MYCN, MYD88, MYF5, MYLK4, MYNN, MYO1B, MYO1D, MYO1E, MYO5A, MYO9B, MYOM2, MYPOP, N4BP3, NAA50, NAB1, NABP1, NABP2, NADK, NADSYN1, NALCN, NAMPT, NAP1L1, NAPA, NARS1, NAT10, NAV2, NAXE, NBEA, NBEAL1, NCALD, NCCRP1, NCF4, NCKIPSD, NCMAP, NDP, NDRG4, NDUFAF4, NEDD4L, NEDD9, NEFH, NEK8, NETO1, NF2, NFATC3, NFE2L2, NFIB, NFIC, NFIL3, NFKBIB, NFKBIE, NFYA, NGEF, NHEJ1, NHSL3, NIM1K, NIPAL2, NIPSNAP2, NKAIN1, NKX1-2, NMNAT1, NMNAT2, NMRK1, NOL12, NOL4, NOL4L, NOLC1, NOTUM, NPAS3, NPEPL1, NPHP3, NPHP4, NPLOC4, NPPC, NPTX2, NQO2, NR2F6, NR4A1, NR6A1, NRBP1, NRGN, NRL, NRN1, NRN1L, NRXN3, NSFL1C, NSUN5, NT5C2, NT5C3A, NT5C3B, NT5DC1, NTMT1, NTN3, NTNG2, NTRK2, NUAK2, NUDT2, NUGGC, NUP188, NUP210L, NUP35, NXN, NXT2, OAT, OAZ2, OBI1, OCRL, ODC1, OGFR, OMA1, OMG, OPA3, OPRM1, ORC2, OSBP, OSBPL10, OSBPL2, OSGIN2, OSR1, OSTN, OTOG, OTOP1, OTUD4, OTUD5, OXA1L, OXSM, OXSR1, P2RX2, P2RX3, P2RY1, P2RY12, P2RY8, PAAF1, PABIR2, PACSIN1, PACSIN2, PAFAH1B2, PAFAH1B3, PAIP1, PAIP2B, PAK4, PALD1, PAN2, PANK3, PAQR9, PARD6G, PARK7, PARP1, PARP16, PARVA, PBX3, PCBD2, PCBP2, PCDH20, PCSK5, PCYT1A, PDCL3, PDE2A, PDE4DIP, PDE6D, PDF, PDHX, PDK1, PDLIM1, PDLIM4, PDP1, PDZD11, PDZD7, PELI1, PELI2, PEMT, PEPD, PERP, PES1, PEX10, PEX11B, PEX19, PFDN2, PFKFB4, PFKL, PFKP, PGM1, PGPEP1, PHC2, PHETA1, PHETA2, PHF1, PHF2, PHF24, PHGDH, PHKA2, PHKG2, PHLDA3, PHOSPHO2, PI4K2A, PI4KA, PIK3AP1, PIK3R5, PIN1, PITHD1, PITPNA, PKD1, PKD2L2, PKIB, PKLR, PKM, PKP3, PLA2G3, PLAG1, PLB1, PLCE1, PLCH2, PLCL2, PLCXD1, PLD6, PLEKHA1, PLEKHB2, PLEKHM1, PLEKHM3, PLGRKT, PLIN2, PLOD1, PMEL, PMM2, PNMT, POLA1, POLD3, POLD4, POLDIP2, POLDIP3, POLE4, POLL, POLR1B, POLR1H, POLR2A, POLR2E, POLR3E, POLR3GL, POLRMT, POMGNT2, PPA2, PPARA, PPCS, PPM1H, PPP1CA, PPP1R12B, PPP1R12C, PPP1R13B, PPP1R3D, PPP1R3G, PPP1R8, PPP1R9A, PPP2CB, PPP2R2A, PPP2R2B, PPP2R2C, PPP3CC, PPP6R1, PPRC1, PPTC7, PRDM1, PRKAB1, PRKAR1A, PRKCI, PRKD2, PRKRIP1, PRLR, PRMT1, PROM1, PROSER2, PRPF8, PRR16, PRR22, PRRG4, PRRT4, PRTFDC1, PRTG, PSMA1, PSMD13, PSMD2, PSMD8, PSME4, PTBP1, PTBP3, PTCD1, PTCHD1, PTGES2, PTK2, PTP4A1, PTPA, PTPRA, PTPRB, PUS1, PXDC1, PXN, PYGL, PYGO1, PYGO2, QKI, QRFPR, QSER1, QTGAL, R3HCC1, RAB10, RAB11A, RAB11B, RAB11FIP1, RAB12, RAB18, RAB19, RAB1A, RAB23, RAB30, RAB38, RAB3B, RAB40C, RAB4A, RAB4B, RAB5A, RAB5B, RAB5C, RAB6A, RAB7B, RABEP1, RABL6, RAC1, RAC3, RAD54L2, RAE1, RAI2, RAP2C, RAPGEF3, RAPGEF5, RARB, RARRES1, RASA1, RASAL1, RASAL2, RASD1, RASSF1, RASSF2, RAX, RBBP5, RBM15B, RBM18, RBM26, RBM28, RBMS2, RCAN3, RCBTB2, RCOR1, REEP2, RELB, RENBP, REP15, RERGL, RFFL, RFTN1, RFX1, RFX4, RFXANK, RGCC, RGL3, RGP1, RGS17, RGS22, RGS9, RHBDD3, RHO, RHOB, RHOT2, RIC1, RILPL2, RIN3, RIOX1, RIOX2, RIPK2, RIPK3, RIPOR1, RMND5B, RND1, RND3, RNF135, RNF14, RNF141, RNF144A, RNF146, RNF157, RNF186, RNF217, RNF31, RNF38, RNF40, RNGTT, RNH1, RNPEP, RNPS1, RO60, RORA, RORB, RPA1, RPA2, RPF2, RPL7L1, RPP25, RPS15, RPS19, RPUSD1, RPUSD4, RRM2B, RRS1, RSPO2, RTBDN, RTKN, RTN2, RUBCN, RUNX2, RWDD3, RXRB, RXYLT1, S1PR1, S1PR4, SACK1G, SALL2, SAMD10, SAMD11, SAMD14, SAMD8, SAP130, SAPCD2, SART3, SASH1, SATB2, SAV1, SBF2, SBNO2, SCAF1, SCFD2, SCG5, SCN1A, SCN1B, SCN4A, SCRN2, SCYL2, SDAD1, SDC1, SDCBP, SDCCAG8, SDHC, SDSL, SEC13, SEC14L1, SEC14L5, SEC16A, SEC23A, SEC23IP, SEC24C, SEC31A, SEL1L2, SELENOK, SELENOM, SELENOW, SENP1, SENP5, SERPINB5, SESTD1, SETD1A, SETD7, SF3B3, SFXN3, SFXN5, SGCA, SGF29, SH3BP4, SH3BP5L, SH3D19, SH3GL1, SH3PXD2B, SH3RF3, SHC1, SHISA3, SHOC2, SHROOM1, SIGIRR, SIK3, SIN3A, SINHCAF, SIRT5, SLAIN1, SLBP, SLC15A4, SLC16A3, SLC16A9, SLC17A7, SLC18A2, SLC1A3, SLC25A15, SLC25A34, SLC25A43, SLC25A45, SLC25A46, SLC26A7, SLC2A4, SLC35B3, SLC37A1, SLC47A1, SLC4A3, SLC4A7, SLC6A1, SLC7A11, SLC8B1, SLC9A3, SLC9A8, SMAD2, SMAD3, SMAD5, SMARCC2, SMCR8, SMG6, SMOX, SMPD2, SMYD2, SMYD5, SNAP29, SNCA, SNRNP25, SNRPD1, SNX12, SNX25, SNX29, SNX6, SNX7, SOBP, SOCS4, SORBS3, SORCS1, SOS2, SOWAHB, SOX10, SOX4, SPATC1L, SPEG, SPIN1, SPOCK2, SPR, SPRY2, SPRYD3, SRBD1, SRPX2, SS18, SS18L1, SSB, ST18, ST3GAL3, ST6GALNAC2, ST8SIA1, STAMBP, STARD10, STARD4, STAT1, STAT3, STAT6, STAU1, STAU2, STC1, STK16, STK17A, STK24, STK31, STK32C, STK40, STMN2, STPG1, STRADB, STRN4, STUM, STX10, STX18, STX7, STX8, STXBP1, STXBP6, SUPT16H, SUPT3H, SURF2, SUSD2, SUSD4, SV2C, SWI5, SYAP1, SYNGAP1, SYNJ2BP, SYNPO2, SYNPR, SYNRG, SYPL1, SYT2, SZRD1, TAB3, TAC1, TAC3, TACR2, TAF12, TAF1B, TAF4B, TAFA3, TAFA4, TANC2, TANK, TARBP2, TARS2, TARS3, TATDN3, TBC1D10A, TBC1D10C, TBC1D19, TBC1D4, TBL3, TBX21, TCEA2, TCF12, TCF7L1, TCF7L2, TDRD12, TDRD15, TDRD7, TDRP, TEAD2, TECPR1, TEF, TELO2, TENM1, TESK2, TET2, TEX26, TFEC, TGIF2, TGM2, THNSL1, THNSL2, THOP1, THPO, THUMPD1, THUMPD2, TICAM1, TIFA, TIMCC, TIMM17B, TIMP1, TIPE1, TJP1, TLCD1, TLCD4, TLDC2, TLE5, TLK1, TLK2, TLN2, TLNRD1, TLR5, TLX2, TMC2, TMCC1, TMCC3, TMED8, TMEM100, TMEM102, TMEM140, TMEM145, TMEM14A, TMEM158, TMEM160, TMEM170B, TMEM182, TMEM200B, TMEM221, TMEM230, TMEM263, TMEM265, TMEM37, TMEM61, TMEM74, TMEM74B, TMEM86A, TMEM86B, TMIE, TMOD1, TNFAIP1, TNFRSF11A, TNFSF15, TNIK, TNK2, TNKS2, TNN, TNNT3, TNPO2, TNS4, TOGARAM2, TOLLIP, TOM1, TOM1L2, TOMM20L, TOMM34, TOX2, TPCN2, TPGS2, TPK1, TPM3, TPM4, TPO, TRADD, TRAF7, TRAFD1, TRAPPC13, TRAPPC9, TREH, TRERF1, TRIB1, TRIM24, TRIM28, TRIM32, TRIM33, TRIM36, TRIM56, TRIOBP, TRIQK, TRMT10A, TRMU, TRPC4, TSC1, TSEN54, TSHR, TSNAXIP1, TSPAN4, TSR2, TTBK2, TTC19, TTC27, TTC29, TTC33, TTC39B, TTC5, TTC9B, TTI1, TTL, TTN, TUB, TUBB3, TULP1, TULP4, TWF1, TWF2, TWIST2, TXLNA, TXNIP, UAP1, UBA2, UBALD1, UBAP2, UBE2A, UBE2G2, UBE2QL1, UBL3, UBP1, UBTD2, UBXN1, UBXN2B, UCK1, ULK2, UNK, USP10, USP12, USP25, USP28, USP3, USP35, USP39, USP43, USP49, USP5, USP6NL, USP9X, UST, UTP14A, UTP15, UTP4, UTP6, VAMP7, VASH1, VASP, VAX2, VCAM1, VCL, VGLL4, VHL, VIPAS39, VMAC, VPS13D, VPS26A, VPS33A, VPS4A, VPS4B, VWA2, VWF, WASF3, WASHC1, WASHC3, WDFY1, WDFY2, WDR13, WDR17, WDR18, WDR25, WDR46, WDR47, WDR49, WDR82, WDR86, WDR87, WDR91, WIPF1, WIPF2, WIPF3, WIPI2, WNK2, WNT10A, WNT2B, WWC1, WWOX, XAF1, XPO4, XRCC5, XRRA1, YARS2, YIF1B, YKT6, YRDC, YWHAB, YWHAQ, YWHAZ, ZBTB1, ZBTB21, ZBTB22, ZBTB41, ZBTB43, ZBTB45, ZBTB8A, ZBTB8B, ZC2HC1A, ZC3HAV1, ZCWPW2, ZDHHC13, ZDHHC22, ZDHHC3, ZER1, ZFAND4, ZFAND5, ZFP36L1, ZFPL1, ZFYVE28, ZGPAT, ZHX1, ZHX2, ZMAT3, ZMYND19, ZNF207, ZNF281, ZNF335, ZNF346, ZNF362, ZNF384, ZNF385A, ZNF385D, ZNF395, ZNF410, ZNF488, ZNF512B, ZNF532, ZNF598, ZNF628, ZNF652, ZNF687, ZNF710, ZNF750, ZNRF1, ZNRF2, ZPLD1, ZSWIM4, ZYX, ZZZ3
Column: pgen.1009465.s005.xlsx-ZZC1_ZWC1_Combo-ZZf_Clust1_Unique
Caption: to what extent these genes are shared between ZZf and ZWf embryos (Fig 6, **S5 Data**)  Gene list outputs for K-means clustering analysis (n = 6), and comparative information for matched clusters between ZZf and ZWf (ZZC1 and ZWC1, and ZZC2 and ZWC4) including genes that are unique and shared between each cluster.(XLSX)  Click here for additional data file

Paper: PMC8049264 (part 1 of 4)
